Gene lists read by software from the paper's tables and supplementary files (Rummagene). Names were converted to human gene symbols, whatever the organism studied; row order is not kept.

Genes (9): HERC5, IFI35, IFI44L, IFI6, IFIT1, IFIT2, ISG15, LY6E, MX2
Column: Table_1.DOCX-0-Gene
Caption: Click here for additional data file

Genes (8): HERC5, IFI35, IFI44L, IFI6, IFIT1, IFIT2, ISG15, MX2
Column: fimmu-08-00285.nxml--Gene_name_symbol
Caption: light cycler Taqman Master kit (Roche, USA) with a cycling program as follows: preincubation 95°C/**1**  Primer sequences for qPCRIFIT1IFIT2IFI44LISG15MXAMXBEPSTRLI1RSADHERC5Ly6EIFI6IFI35Hypoxanthine phosphoribosyltransferase

Paper: PMC5357778
